Source: Rummagene, which extracts columns of genes from supplementary tables. Genes are given as human symbols even where the study used another organism, and not in the table's order.

Genes (354): ACAD8, AGO2, ALDOA, ALYREF, ANAPC10, ANP32B, ANP32E, ANXA1, APRT, ARF4, ARG1, ARL1, ATP5F1A, ATP5F1B, ATP5F1C, ATP5PO, ATPAF2, ATXN2L, BUB3, CA2, CACYBP, CAPRIN1, CASP14, CAT, CCDC124, CDK4, CDK5, CFAP20, CFL1, CKB, CMSS1, CNBP, COPE, COX6C, CPSF1, CPSF4, CPSF7, CSNK1A1, CSNK2A2, CSNK2B, CSRP2, CSTA, CYC1, CYCS, DCAF7, DCD, DCTPP1, DCXR, DDX1, DDX3X, DDX5, DEFA1, DLX6, DNAJB6, DPM1, DSC1, DSG1, DSP, DYNLL1, EEF1B2, EEF1D, EEF1E1, EEF1G, EIF1AY, EIF3G, EIF3H, EIF3K, EIF3M, EIF4A3, EIF4E, EIF4E2, ELAVL1, ELAVL2, EMD, ENO1, ETFA, EWSR1, EXOSC1, EXOSC4, FAM168A, FLG, FLG2, FN3KRP, FRG1, FYTTD1, G3BP2, GADD45GIP1, GAPDH, GCLM, GGCT, GNB1, GPBP1, GRN, GRPEL1, GSTP1, H1-3, H2AC18, H2AZ1, H2BC11, H3-7, H4C13, HAX1, HBB, HMGB1, HNRNPA0, HNRNPA1, HNRNPA2B1, HNRNPA3, HNRNPD, HNRNPDL, HNRNPF, HNRNPH1, HNRNPH3, HNRNPK, HNRNPM, HNRNPU, HOXB6, HRNR, HSD17B10, HSD17B11, HSD17B12, HSD17B4, HSP90AB1, HSPA5, HSPA8, HSPA9, HSPB1, HSPD1, IGBP1, ILF2, JUP, KCTD10, KCTD13, KHDRBS1, KHSRP, KPLCE, KRT35, KRT6A, LACRT, LDHA, LDHB, LGALS3BP, LGALS7, LRRC59, LSG1, LSM12, LTF, LYZ, MAD2L1, MAGT1, MAPRE1, MATR3, MAZ, MCRIP2, MDH2, MLEC, MPG, MPLKIP, MRPS2, MRPS27, MRPS28, MRPS33, MSI2, MT-CO2, MTHFD2, MTX3, MUCL1, NCBP2, NDUFA10, NDUFA13, NDUFA8, NDUFS3, NEK6, NHP2, NIPSNAP1, NIPSNAP2, NME1, NONO, NPM1, NSUN4, NTPCR, NUCLEOLIN, NUDT16L1, NUDT21, NUFIP2, OXA1L, PABPC1, PABPC4, PARK7, PCBP1, PCBP3, PCMT1, PCNA, PDCD6, PECR, PGAM5, PGK1, PGRMC2, PHB1, PHB2, PHF3, PHF5A, PIP, PKM, PKP1, POLDIP2, POLR2H, PPA1, PPHLN1, PPIL1, PPIL4, PPP1CA, PPP1CB, PPP1CC, PPP2CA, PPP6C, PRADC1, PRDX1, PRDX2, PRDX4, PRDX6, PRKRA, PRMT1, PRPS1, PRSS1, PRSS3, PSMA1, PSMA4, PSMA6, PSMA7, PSMB1, PSMB5, PSMB6, PSME3, PSMF1, PTBP1, PURA, PYCR1, PYCR2, PYCR3, RAB10, RAB1A, RAB21, RAB35, RAB4A, RAB8A, RABL3, RAC1, RACK1, RAE1, RALY, RAMACL, RAN, RBM14, RBM4B, RBM7, RBMX, RCN1, RDH11, RFC3, RPL15, RPL17-C18orf32, RPL24, RPL30, RPL34, RPL7, RPP30, RTRAF, S100A8, SAFB2, SBSN, SCAMP3, SCYL1, SDHB, SEC13, SEH1L, SERPINB3, SETSIP, SF1, SF3B6, SFXN1, SIGMAR1, SLC25A1, SLC25A10, SLC25A11, SLC25A20, SLC25A3, SLC25A4, SLC25A5, SLC30A7, SLIRP, SMNDC1, SNRNP40, SNRPA1, SNRPB, SNRPB2, SNRPC, SNRPD1, SNRPD2, SNRPD3, SNU13, SPRR2G, SRP14, SRPRB, SRSF1, SRSF10, SRSF3, SRSF7, SSB, SSBP1, STRAP, STUB1, SUPT4H1, TADA2B, TAF15, TAGLN2, TFG, TGM3, THOC6, THOC7, TIMM23B, TIPRL, TMA16, TMEM33, TNFAIP1, TNRC6A, TNRC6B, TPI1, TSLIG2, TSLIG3A, TSPO, TUFM, U2AF1, UBAP2L, UBE2M, UBR3, UFD1, UQCRC2, VAPA, VAPB, VDAC1, VDAC2, VDAC3, VIM, WDR33, WDR5, WDR82, YBX1, YTHDF2, YTHDF3, YWHAB, YWHAQ, YWHAZ, ZNF593
Column: mmc1.docx-2-Gene

Paper: PMC6950786
